Paper: PMC6488172
Source: Rummagene, which extracts columns of genes from supplementary tables. Genes are given as human symbols even where the study used another organism, and not in the table's order.

Column: ijmm-43-06-2429.nxml--Name
Caption: (Fig. 3C). An overview of these 13 candidate CIRI-associated TF-target gene-sets is presented in **Table III**  General description of candidate cerebral ischemia-reperfusion injury-related TF-target gene-sets and their target leading edge genesSP3C/EBP betaP65C/EBP alphaP53AP-2 alphaSTAT5BSTAT5APU.1GLI2FOSEGR1JUND
Genes (9): SPI1 GLI2 TP53 FOS STAT5B SP3 STAT5A EGR1 JUND
